Paper: PMC10185895 (part 2 of 2)
Gene lists read by software from the paper's tables and supplementary files (Rummagene). Names were converted to human gene symbols, whatever the organism studied; row order is not kept.

Column: DataSheet1.xlsx-SRP268422_B-Gene_symbol
Caption: Click here for additional data file
Genes (95): HYOU1, DNAJA1, TKT, BET1, UAP1, STBD1, FMO3, ARL1, COPB1, MTSS1, CRY1, SUMF2, COPB2, SESN1, DMGDH, HSPH1, SEC61A1, BCO1, CRY2, PTPRG, SDF2L1, RRP12, GUSB, SLC6A12, MLEC, EIF5B, PEX10, SELENOK, SSR3, RSAD2, SSR1, CEP68, PRDX1, CMPK2, PPA1, ATP2A2, TARS1, SEC61B, HKDC1, CIMIP2A, ABCB1, PSMC5, TBC1D13, DERL1, SPCS3, SERP1, ZCCHC17, AHSA1, SERPINF2, CABP4, CYP1A1, AAMP, SEC23B, RAP1B, AOC1, CCT6A, PCMTD1, VMA12, PSEN1, EIF2A, EMG1, INTS14, COQ10B, C6orf62, LARP4B, TUBB4B, KLB, ARCN1, ODC1, MAP4K4, GMPPA, HSP90AA1, HYLS1, PSMC2, SEC22B, PRRC1, TMEM97, USP14, ABCD4, EIF4H, TAT, TASOR2, TXNDC11, HSPA5, COPE, CNBP, ANXA5, CEBPZ, NMRAL1, DCSTAMP, SALL1, CAPSL, THRSP, DERL3, HSPA8

Column: DataSheet1.xlsx-ERP014602_A-Gene_symbol
Caption: Click here for additional data file
Genes (33): TTC3, MDM2, TRIM9, HDAC4, CDKN2B, IGF2R, ZBTB32, RBPJ, AKAP9, ATRX, FOXP2, YPEL1, TAT, FOXP1, ITPKA, DYNC1H1, PRRC2B, SLC6A6, NOX1, UCHL1, CNOT6, PPM1K, DHDH, SEMA6D, HERC1, LOXL4, ABCC1, BATF3, CACNA1D, UBN2, PRR14L, PIKFYVE, RC3H1

Column: DataSheet1.xlsx-ERP014602_B-Gene_symbol
Caption: Click here for additional data file
Genes (5): PRSS35, GALE, MT-ND3, GSTT1, ATP1B1

Column: DataSheet4.xlsx-Sheet4-gene-symbol
Caption: Click here for additional data file
Genes (2050): UFM1, PUM3, MLEC, RBFOX2, VCF1, SNRPC, ARRDC4, ATP5F1C, HEMK1, KDM5A, PDIA5, MGST1, HEATR5B, KHDC4, PSMD6, RBM3, DNM1L, B4GALT3, METTL21C, HDAC1, CEMIP, IRS1, SIX4, ASB3, LPP, ORC4, TTC1, USP16, STXBP6, RAD51D, BET1L, PSMD12, MRPL39, UBFD1, SEPTIN10, ARPC5L, KAT2A, LRR1, LPCAT1, NUAK1, NUP42, HMGN1, FAXDC2, ANKIB1, DNAJC19, ZMYND8, PHLPP2, PSMB3, PRDM1, MACF1, SLC25A30, AAMP, SLIRP, TMED10, UBE2K, MRPL22, MAPKAP1, INKA2, KTN1, CMPK1, CDV3, BPHL, AASDHPPT, SPCS2, CNP, SMYD5, BRCA2, TXNRD2, NR6A1, MGAT2, CEP164, PNN, ELF3, MYB, TRAM2, LMO7, CLK4, COG3, VCL, IKBKE, PTPN14, KIDINS220, PRPF38A, RPL27A, UBN1, UTRN, PISD, FKBP8, UMPS, BCL9L, MTR, SGCD, WASHC4, LSM4, PDZD2, DRC4, MAP3K13, GNB4, ZFYVE1, CDC42, SLC4A1AP, GEMIN6, PLEKHG1, PEX5, NEURL1B, GPLD1, DHODH, TMEM255A, FGD4, SLC12A2, CD248, SNRNP48, SNX25, TP53INP2, TWF1, LCOR, PALM, CEP68, KLHL4, TMED2, ARFGAP1, ARHGAP6, STC2, RRAD, NOX4, TMEM53, UST, GLP1R, DNAJC12, PALMD, MRPS25, CENPP, AMOT, EPHA1, TRA2A, KRT18, SNRNP25, KLHL7, TXLNG, BCAT1, SH3BP4, LLPH, RB1CC1, ATP6V1C2, POLR2F, CSNK1A1, RIPOR3, ASB9, MMGT1, TMEM97, AP1M1, PIGO, AMPD3, CEBPB, TAX1BP3, RBBP7, APLNR, PLAU, PSMG2, CNPY3, TP53RK, PDPR, NSUN3, UNC79, RP2, FAP, RTF2, DNAJC18, RAB22A, TCP1, SPPL2A, FAM133B, DLL4, AURKAIP1, SGF29, KANSL3, BTBD1, TMEM183A, UQCRHL, ELAPOR2, CALHM2, SPIRE1, DGCR2, PHKG1, FAM43B, REPS2, PRPF8, ANXA5, IQSEC3, GMPPB, STAG2, C1QTNF5, CDR2, TSLIG3B, SEC61B, TSLIG3A, ABCA10, ILF2, RBM22, TNPO1, F2RL1, EFR3B, NPTX2, VPS50, RBM33, GGA3, CRACR2B, LOXL4, PPIB, FOXP1, OXSR1, TCEA1, CINP, MPP4, MED31, ZBTB5, RARB, NGLY1, GREB1L, ACP1, PHIP, PHYKPL, WLS, RILPL1, GPR107, DRG2, SYNPO2, RBM47, NOTUM, ZC3H18, VAT1, BCCIP, ALG6, SSB, VWF, RAD51, NOX1, FBXO31, DPY19L3, LYZ, PPP1R3B, SMAD9, PIKFYVE, EML4, TSPAN2, SF3A2, OPN3, PHTF1, TRPV2, DHX8, KIF1B, TET2, MAPRE1, DUSP28, TIAM1, BET1, ENDOD1, SNW1, EXT2, SOX8, EXOC3L1, VWA1, ESYT2, LDB2, ATP5MC3, TECPR2, HNRNPA2B1, MUSK, FGD5, TCF3, ZNF326, PUS7, DHCR24, LPIN2, TAF4, DLL1, PITPNB, CLDN5, CNOT1, NICOL1, PDK4, OIT3, LAP3, POMP, PCBD1, C17orf75, CARMIL1, SUGT1, VIPR2, MTHFS, TUBGCP5, RHBDF2, SMAP1, B4GALT7, FAR1, LSM1, WTIP, BCR, CEP85L, RAB7B, SSRP1, PROX1, LMBR1, ARGLU1, PTPRM, EPN3, POLE, PTPRG, SYNGR3, ADAMTS15, RMND1, STON2, PSMB2, EXOC2, CADPS2, CLMP, EEA1, SRSF3, IRF9, AGAP1, SNRPE, CLK1, CARS1, PHF21A, PCSK2, STOM, HSPE1, CHTF8, ASF1A, TMEM119, UPF3B, UQCR11, RABEP1, SRP54, MRPL58, PHLPP1, KIF13A, OSBPL8, SELENOK, RPRD1B, CCDC50, SLC38A6, PGAM1, NCKAP1, SEMA6A, TXNDC5, NXPE3, DDX47, RPGRIP1L, CITED2, HELLS, MBOAT2, FLT4, NRIP1, PCDH19, LRFN5, LXN, MGME1, MKRN2, RABGAP1, RNF145, SIAH3, PIGBOS1, SNAPC5, NME3, BCORL1, SEC63, FBXO11, IFT20, SLC35E3, TGFBR3, DYRK1A, KIF3B, CYB5B, SEMA4B, ZCRB1, DNAJC8, LPCAT3, SRPRB, CHLSN, RCBTB2, TSHZ3, RFT1, TFPI2, DNAJC1, ZNF385C, C18orf21, HOXA4, CREM, SUN2, COX4I1, PIK3IP1, UBE2Q1, RAB8B, MSH2, TMEM266, HYOU1, HNRNPA3, AREL1, SORCS2, ABI2, PSPH, SLC11A1, RAD51B, H3-5, MAP3K3, XDH, EIF2A, TSPAN8, HIVEP2, TRIO, ATP5MC1, ARL5B, UQCRQ, PGM2L1, DDX42, STBD1, FCF1, CLEC16A, IRS4, TPP1, NRAP, SFXN4, ARPC2, HHIP, S100Z, SLC25A47, CHAF1A, SKA2, TMEM231, NUMA1, ZBTB37, PODXL, ANXA6, ANKS1A, RGS5, EIF4G2, APBB1IP, MYO7A, CTSB, PTBP1, FAT2, TBC1D13, ATG3, MFSD8, SRP14, LRRC38, GPR183, LRRC8A, CD38, SDAD1, CNST, COLEC12, ISCA1, RIC8B, MYH15, ATP13A2, NRK, GYPC, SS18, BMP6, SSBP3, ZRANB2, PIGH, UAP1, ATOSB, ANGEL2, MBNL2, FBXO8, RNF44, LTO1, SEC62, RASGRP3, CGN, CTTNBP2NL, CYLD, DNAJB9, RAD54L2, INPP4A, SUGP2, TMEM94, NKIRAS1, THRAP3, MC5R, PKD1, PKIG, MRPL47, MRPL48, TYK2, MPHOSPH8, RYR3, PCNX1, SRR, USP22, TMCC3, NDUFAF7, TBL2, ZNF365, XPO1, BCLAF3, AMBRA1, WSB1, XRCC3, NHS, NIM1K, TRIP12, NUBP1, JMY, YWHAH, CARF, MTPAP, C1orf232, FGGY, CRYBA4, PRDX1, ATP6V1E1, IMPG1, NPL, ARHGEF12, CRIP2, S100A10, CYP1B1, LINGO1, ABCB1, IL6ST, SF3B4, C12orf75, HHEX, SRSF1, VTI1A, COMMD3, GUSB, PAN3, ARHGAP31, ATP11B, UBAC2, PTGS1, LY75, FEM1A, FBXL7, RALGAPA1, ARHGEF18, PLK2, GAN, TSPAN4, DOCK10, UNC45A, TMEM87A, XRN1, KIAA0513, LRIF1, ZC3H11B, GPSM2, NCBP3, KANSL1L, PRKN, TOMM22, SIK3, MEST, LRRC3B, PPID, SP3, POLR2E, PTRHD1, LEF1, CSRNP2, FANCA, PLXNA2, PRDM11, PRMT9, CROT, IRAK2, DHX29, CORO1C, MAGOH, HTT, LIFR, SBNO1, SLC41A1, NINJ1, ACBD6, RAMP2, TRADD, TPR, ILK, ATP8A1, ENO4, POF1B, CA9, EIF4A3, FZR1, PGAP6, HERC1, ADGRG6, PUS1, CLCN3, SEC61A1, MFF, CGNL1, DYSF, FNIP1, GALNT12, RTCA, FANCL, SEC14L1, COXFA4, CDKN2AIP, LRCH3, MAIP1, SPCS3, CELA2A, SORL1, NDUFB5, PRPSAP2, COMMD4, KLHL24, ZER1, ZC3H7B, NELFCD, BUD31, MMP16, RHOQ, CBY2, CCT4, TMOD3, ADGRA1, EOMES, DOCK4, VEZF1, TP63, FRY, YARS2, PMPCB, PAQR9, QNG1, RPF1, SF3B6, LRRC75A, EMC6, SARNP, EME2, OSBP2, FLT1, KCNT1, GPR146, DNAJC3, RNF150, DYNLL1, KIN, SGMS1, CNDP2, DMD, NMT2, TIMM17B, JARID2, EIPR1, TMEM120B, FMNL2, ATP5PB, CPED1, UCHL1, TDP1, ALKBH1, DENND1B, SLC38A4, SLC16A10, TMEM254, ZNF362, PPP1R12B, POLR1B, ARPC4, TRMT10A, DTX4, DZANK1, MRPL46, IFT54, TAOK1, PNISR, PALD1, FAM110C, SNRNP27, CCT2, UBE3D, SPPL2C, SHISA5, GINS1, U2AF1, FNBP1, VMA12, SNX11, RAB11FIP3, CFLAR, MCAM, KMT5B, VPS37A, SEC16A, FGD6, UCHL3, UGT8, SNRPF, TAF12, GSTZ1, DENND2A, COL13A1, MCCC1, MAPK8IP3, HERPUD1, THOC3, UVRAG, HSPA8, VEZT, TCERG1, FKBP14, PTCHD1, THG1L, EHD3, LGALS2, CANT1, SPTSSA, DDX5, AHSA1, ZDHHC3, STK17A, GPX4, RAF1, COX5A, CHST15, ABCC1, GTF2E2, ANKRD44, SNAPIN, SMOC2, RELN, RAP1GDS1, IQSEC1, LRP6, EME1, ZFP92, IL13RA2, GOLGA3, ZSWIM5, NQO2, PANK4, ZDHHC14, GJA3, CAPN15, U2SURP, MT-CO2, MPC2, VTI1B, PLXND1, NEK6, SCUBE2, LNPEP, LYSMD2, TARDBP, PSMC6, DIAPH2, PLXNA1, SRSF2, PANX3, FRMD6, CEP250, MTREX, MCF2, SLC9A5, TGDS, PPP1R3C, DDHD1, SEMA5B, PSEN1, UBR5, CTBP2, RFX3, HK3, WNK1, JCAD, SPDYA, AQP1, MMP2, OSBPL1A, REEP5, SOCS3, ADAMTS4, MSLN, DCTN6, ZC2HC1B, THYN1, ALYREF, PCNP, SLC25A29, ANGEL1, EPS15L1, DYNLL2, ACVR1B, ZFYVE19, STAMBPL1, PARPBP, NT5E, NUBPL, PURA, UBL3, FUNDC2, IARS2, SLC35D1, ITGA8, MRPS33, DDX18, NKAIN4, HECA, SLC39A13, USP14, LDLRAP1, KBTBD8, POSTN, EIF4E2, SPG11, SH3GL1, KPNA5, FBXO34, PDGFRB, NDUFV3, SEMA6B, PPM1K, ALG8, KLHL2, ATP2A3, IPO13, RPS13, IGF2BP3, HSPA5, QRICH1, SMIM19, SH3RF3, KBTBD11, PSMD7, SRP9, ASB5, SDK2, TMEM37, EIF4H, NMRAL1, DYNLT1, TRABD, F11, NUB1, LAMB3, CD200, SNX1, CCM2L, HBS1L, DCTD, ACSS1, TRPM2, RXFP1, SULT4A1, MIB1, MMS22L, AP3M1, TUBB4B, LRRTM4, CCT8, SESN1, EGLN3, DENND5A, RBMS3, NENF, PRIMA1, ODF2L, PEPD, USP13, GUCY1A2, ABCC9, TXNDC9, ABL2, TOR3A, TRPC4AP, EYA3, CAMSAP2, RBBP5, HMGB3, SULF2, ARHGEF9, PIP4K2B, WWP2, TNKS2, MRPL19, TTC28, HDAC4, PSMA4, SCN4B, MRPL44, INTS14, EZH1, CDH4, RIT1, ANGPTL3, ITPR2, SF3A3, ACER3, TBC1D32, AIMP2, CRBN, CCT5, SPR, SGSM3, RBPJ, GAS6, DGKQ, PSMC2, EFNB2, HSPA13, SLC39A9, SFSWAP, SKIL, FIGNL1, NAT10, CALML4, ODF2, PARD6B, PELI3, PGP, EMC1, NSFL1C, TMPRSS6, IQCK, LAMC1, TRAF1, CETP, SIKE1, SLC44A5, RWDD2A, UGGT2, GLRX3, CRTC1, KMT2E, UPRT, SOWAHC, MYCT1, CENPS, MNS1, STEAP4, LZIC, ATIC, LHFPL2, BMP4, ETFRF1, OAF, CD9, TGFBI, SKI, TAF15, SH3BGRL2, PDK1, UBXN7, EDNRB, HM13, ACBD5, TPRG1L, COQ5, CYP3A5, HMGCS1, PRRC1, MEF2A, NSUN4, MRPS31, EP300, ANKS3, MEMO1, CLUH, ZNF654, RTCB, HPCAL1, ALPL, DNAJC24, CACYBP, SETX, TRNT1, OSCP1, SNX8, DENND1A, F10, ABCG8, FGFR4, RPUSD1, SERINC1, TLL1, USP53, GPN2, NCKIPSD, LSM8, DLC1, PRSS23, FBXO44, CECR2, CPSF4, RRAGD, EVA1B, PLEKHM3, SETDB1, STARD13, SNRNP200, TAOK3, PABPC1, ALKBH8, EMG1, MAPRE2, SUMO1, MPZL1, RPS6KA5, SHOC2, MAFF, MYSM1, MRPL51, NRP2, RASA3, SERPINA10, ALG12, TMEM164, PPP1R9B, COX7B, PSMB4, TSG101, CEP170, DPYD, PHF20, STK10, VIM, COPS4, BCAS2, ATP2B1, C15orf61, CCDC18, RBP5, GDF2, NOTCH1, LRP3, COX17, CENPH, TPRA1, TINAGL1, LRRC59, NSMCE1, MTMR6, MIDEAS, EXOC6, GNGT2, BNIP1, GTF2F2, DNM1, SETD6, OGT, MRPS23, GUCD1, CYP2U1, TICAM1, KLHDC1, CMTR2, SIN3B, ZDHHC8, EIF2B3, CRYBA2, RMP64, CDK3, MID2, PRIM2, FKBP3, EGR1, RANGAP1, ZNF410, SNX17, ITIH5, CPD, SPRY3, CTNNA1, PDE7B, GTPBP2, PSMD10, KHDRBS3, METTL23, MIF4GD, MCF2L, UBE2E1, PITPNA, RC3H1, CSDE1, ZNF207, USP48, ACOT11, MIB2, TNFRSF10B, LRRC39, FAM199X, P2RY1, POLE3, GATA2, PSMC5, SUMF2, TBC1D4, MZT1, ORC2, NUTF2, MSTO1, KDR, AQP3, TMEM41A, CCDC82, CASP8AP2, UTP6, DGKE, CDC42BPB, ERGIC1, GFRA1, SCO1, PHACTR2, DNAAF2, TTYH3, FOXN3, ATXN10, INO80D, FNDC3B, MAK16, RELCH, PPIH, PTGER4, ATP9A, SLC6A4, ARFRP1, VAV2, CSF3, ITGB3BP, KIF2A, COL4A2, ABCD4, KCNJ8, NIPA2, PRDX3, TMEM26, NOP14, ARFGAP3, EIF4G3, SELENOT, CEP70, RPL39L, DYNC1H1, COPB1, CACHD1, SH3PXD2A, H2AZ1, CD47, SERTM1, CZIB, ARL6IP4, CPEB2, MGST3, ALS2CL, ARHGAP28, TTC14, RBX1, RBL2, NUCKS1, MCC, ATP2B4, TAT, RUBCNL, BRD10, TTC7A, FRRS1, TPST2, MRPS14, CDC37L1, CNPPD1, TMEM14A, RBM18, FGFR3, CPT1A, RBM17, ZFC3H1, ADAM23, TRIM9, FAM114A1, CCT6A, RPN2, POLR2H, TUBD1, CANX, BOC, USP2, RBM45, BMS1, DDX3X, HDDC2, AP5M1, ARID3A, LRAT, STAT5A, LRWD1, LUC7L3, AP2M1, MBTPS1, MTOR, PRELID1, HIVEP1, EEF2K, USO1, TRMT13, MAU2, TIPIN, ASXL2, ITGA2, ACAP2, C6orf62, ANPEP, DOHH, SURF4, APLP2, KCNH4, ERH, ZNF423, FUS, DAB2IP, CACNB1, MAPT, CREBRF, MAD2L1BP, CEPT1, UCK2, ESRRG, GLS2, FGF2, TRUB2, PAPPA, SLC25A17, PDCD5, NUP88, EIF3A, CFAP97, POLR2L, PSMC3IP, AP1G1, SLC41A2, FUBP3, GATAD1, PSME3IP1, CPEB3, RUFY1, QSOX2, NDUFA5, KIF3A, DNAJA1, PDE4D, BMP2K, SHPRH, LGALS8, NUDCD2, IKBKB, CXCR4, IPO5, ECHS1, VBP1, TTR, CDK11B, RNF169, DAAM2, RABL2A, HIPK2, BMPR2, RAPGEF2, CLIP2, FANCI, TCF20, SESN3, CLIC5, COPE, NRDC, NAA20, SLITRK2, DIP2C, MTMR10, ZWILCH, ZBTB7A, PARP16, ATRN, DNAJC9, SLC22A23, RALGAPB, USP8, CHIC2, ANKRD9, SNN, MTIF2, ACKR2, SZT2, ANKRD52, ECPAS, FCHSD2, MAPK4, PNPLA8, COPG2, DSTN, EEF1A1, GPATCH11, TRAPPC11, SOAT1, AKAP11, PRPS2, ZNF414, USP34, HCFC2, PTH2R, POLR2C, NF1, ABCA1, SLC43A2, CAMKK1, TTF1, GLT1D1, CDC14A, TXNDC17, MADD, ZMPSTE24, NFE2L1, SMU1, SNF8, SEC13, MFN2, LYAR, JAK2, ATP5PD, GPATCH2L, PANK2, NUBP2, LYVE1, COPB2, RCHY1, WDSUB1, DNAJB14, MMP11, RASAL2, TIE1, PRP4K, MED13L, ABHD17B, C1orf198, NR1H4, TMEM59, IQGAP2, ADSL, DARS1, SRSF11, NDUFC2, RIN2, SRRD, MICOS10, CNTF, PSMG3, VPS13C, FH, SUPT7L, EXOSC7, PTPN1, KANK4, GORASP2, GTF3A, ITPKA, TMEM192, PKN2, KIAA2013, LDB3, LAMTOR5, TMEM214, CRK, FKBP15, CHMP6, FOXK1, MYLK3, PSMB7, RWDD2B, ATRX, RUFY3, TEK, DOCK5, DUSP16, RBKS, WFDC2, ADAMTS7, SNRPD3, POLR1D, SLAIN2, ACBD3, CLASP1, SUSD6, RBM26, SPRED2, ABCA5, DBI, ACSBG1, ST6GAL2, BLVRA, NBR1, CHRDL1, ILKAP, TFAM, NUS1, CSTB, PRKAR2A, SEC11C, ATP5PF, SYNJ2, BPGM, THEMIS, SCAF8, HAPSTR1, METTL2B, MRPS5, COMMD8, SLC38A10, ACTR10, PDE3B, MRPL18, INTS3, UQCRB, SH3TC1, PSKH1, CALCRL, MED13, QTGAL, LZTS2, MRPS22, SERAC1, TBC1D23, BEND7, MED4, SPNS2, PLD1, HOXA5, SMCR8, PLAGL2, CHCHD1, MRTFA, MASP1, SLCO2A1, ADRA1B, ARID4A, NRXN1, UQCR10, RUSC2, BAZ2B, GUCY1B1, NLGN3, RBM48, FAM219A, PSMA7, SETD7, RWDD1, TMEM9, RGS4, HOXB4, CRP, LYPLA2, SLC16A4, RAB3GAP1, CRELD2, GATA4, MAGT1, FGL2, ARPC5, NEURL1, EIF1AX, IGF2R, KDSR, CRAMP1, VSTM5, ISCU, GOLPH3L, SUDS3, LSM6, BTF3L4, LRRK2, RNF123, SLC25A19, BRD1, SATB1, ASAP2, CCSER1, ARF6, LPIN1, XYLT1, MRPS18A, SIRT1, PPP1R3E, RAN, ENC1, GLRX5, KLF12, ARL1, CDKN2B, TBP, DUSP15, CAB39L, GJA4, PEX10, NT5C2, WDR53, KAT6A, PNPLA7, UNC5C, TPCN1, CUL5, ROGDI, ARNT, SLC7A2, LRRC41, ABCG2, BAG4, NHLRC2, MBTD1, CUL3, RIPOR1, ATXN7, BMP5, LEMD2, PCYT1A, DRC2, FZD4, PLEKHF1, HECW2, CLN6, SNRPA1, NAV2, TTPAL, FREM1, STEAP3, SNU13, PLXDC2, ST3GAL3, RER1, TSC2, SYF2, RPAP1, OLA1, WDR12, FUCA1, PAPSS2, AGL, SLC7A5, SRSF5, GPRIN3, ERLEC1, UBXN2A, TMTC1, CCNL2, VEGFA, RAB2A, EIF2S1, SPIRE2, NFATC3, SNAP47, PDLIM5, QKI, LSM14B, COA6, SSR3, CDS2, TRIM59, CCDC12, DHRS3, NELFA, PREX1, PTPRF, PTPN21, SERINC3, MINPP1, AUTS2, SIRT6, ARF4, TRMT10C, SNAP23, MDM4, VIRMA, HNRNPU, RAB3IL1, DDB2, APOO, IL31RA, SBF2, FAM234A, SLC24A5, KIF13B, TNIP1, BCO1, ALCAM, PREP, CTDSP1, GRB10, ZNF277, ARHGAP11B, SUCLG1, ATL1, CYCS, STARD8, MAST4, ADAMTS5, EMC3, COPS5, GSE1, SMG7, OTUD7B, SDHD, ZNF592, SELENOS, TANK, SDF2L1, TGFBR2, RAB1B, INTS2, FAM222A, ADGRL4, ENTPD5, MKNK2, VDAC1, WDR24, POLR2B, ZRANB1, PAK3, SCFD1, SLC25A5, PMP22, TRMT61A, CCDC157, F2RL2, USP38, PBLD, TYW2, HSPA4L, YEATS4, UBE2I, TCP11X2, DHCR7, RNPS1, DAZAP1, PDCL3, LAMP2, SDCBP2, DDX55, ITPRIP, ANKRD54, HMGXB3, GSN, SWAP70, LARGE2, NIP7, FICD, CILP, CCBE1, DPM1, FAM177A1, TADA3, GALM, TMED3, BLMH, LRP5, COX11, NUP50, UFL1, OPHN1, NAALADL2, UBE2H, CASP9, TBC1D2B, GPALPP1, USF3, CLIP4, CCNE1, DUSP4, IDS, ARPC3, ZNF618, RAMAC, ADAMTS19, IMMP1L, LRIG1, SH3KBP1, ERP44, MRPL28, COPG1, SNAPC1, ETS2, CENPQ, SSBP1, PLBD1, GOLGA1, RHOJ, NFKBIA, HNRNPM, TPP2, SPARCL1, NDUFAF4, EML6, PPP2R2B, ABL1, MYO1C, NDUFB10, ANTXR1, CALM2, YAF2, PSMA3, RMDN1, OLFM1, MRPS9, ALG2, RPN1, GTPBP1, FAM13A, ARAP3, KLF7, GPN3, NSD3, ABTB1, TPI1, RUVBL1, URB1, VSTM4, CTSO, DENR, YWHAB, DERL3, PRELID3B, TANC1, EIF2B1, BTAF1, FNDC3A, SCYL2, SGK1, NDUFS7, ZBTB11, AKAP17A, MFSD1, GCLM, LPGAT1, CHCHD3, PUSL1, R3HDM4, BRD7, ARF1, MAP4K4, ITPA, CASP6, LOX, SYNM, GRK5, CCND1, ZFYVE26, UBE2F, GTPBP10, MRPL23, ETV3, LMTK1, SMPD4, ADGRL3, KLHL11, NOVA1, CTSV, G6PC1, OBSL1, SEMA6D, SLC6A6, KIF27, EP400, CEP95, CSNK2A2, OCIAD1, SCN5A, UBAP2L, CCDC167, RHOB, LINGO3, SLC16A7, UBAP1, SET, KRT24, C2CD5, LRRC8C, EFCAB14, PTPN5, SLC27A4, DAAM1, SMCO4, SGCE, IQGAP1, TANC2, PNKD, FANCG, SAR1A, ACOT8, FAS, PSMC1, PEMT, ARPP19, DDOST, MRPS26, GAREM1, BMF, CTNND1, MYO9B, TBCCD1, CCDC85C, NEK3, KANK1, C1orf50, CHMP5, DPY30, NELL2, ANAPC4, ASCC3, DCAF12L2, HECTD1, NUP205, ARHGEF17, PPP2CB, RNF152, SH2D3C, NDUFB3, NUP35, LRRC34, TAF13, MARK1, ATXN1L, EXO1, TBC1D31, RLF, HMCN1, UPF1, PSTPIP1, GSS, COMMD1, NDUFB1, TTL, PPFIBP2, UBE4B, MCF2L2, METTL5, MAPKAPK2, EIF3M, MYH11, ATF4, ACTL6A, ANKFY1, DNAJC2, HAL, AMER1, ANK2, ARHGAP40, SMARCA1, HAUS2, ZNF385B, LMNA, UCHL5, EXOC6B, NCKAP5, DDTL, TSPAN3, ATP2A2, OSTC, ACSL4, GPD1L, TRAF6, TEX10, POLA1, TCOF1, KRAS, PPP1CC, LMBRD1, CMTM4, NDST1, MCFD2, PHKA1, CRY2, EIF5B, ZDHHC6, POLR3K, CDC42SE1, UBQLN1, FKBP1B, BLOC1S5, C11orf52, NUP85, CLOCK, KIF9, SLC30A6, ABRAXAS1, HID1, UBR1, ARHGAP12, RHBG, BCAS3, DGKD, ZFAND2A, COMMD7, ETS1, SUPT6H, HSPH1, TBC1D5, NDUFAB1, IFNGR1, DDX1, MRPS7, DACT1, PRRG4, NUDT5, MRTO4, ASH1L, GTF3C3, NMRK2, B3GALNT2, RNF168, CAST, VKORC1L1, ANGPTL4, PES1, CELF1, HEG1, STARD4, F8, PFKFB4, ADAMTS12, TMEM222, SMARCD2, IGFBP2, EXOSC8, KDM8, PDXK, MRC1, ARID1B, NTM, PCMTD1, OVCH2, TGFBRAP1, TLCD1, LCORL, THOC7, GIPC2, EIF3J, AFAP1L2, IWS1, SAP30BP, MRPS11, NDUFAF2, ZNF366, DNAJC10, PDE3A, PRKAG3, SIN3A, OSBPL5, PTPRB, GOT1, ELP4, AGA, NOC2L, CDK10, FBXW2, DNAJB4, C12orf43, CCDC71, SEMA4G, PLEKHH1, PCF11, TKT, BMPR1B, CEP44, ZDHHC9, TM4SF4, GFUS, OLFML2A, SEC23B, SAV1, APPL1, PDIK1L, MED17, IBA57, JMJD6, SENP5, ITPR1, PRPF39, SDHA, CCNK, CLINT1, MIX23, LZTR1, FBXL20, SSR1, SMC4, OGFOD3, NEDD9, PPP1R16B, DNAJC15, TESK2, C10orf88, TXNDC11, ZNF516, RNF111, CRHR1, USP44, CD2AP, UBE2O, RALGPS1, CC2D2A, ZBTB41, HSP90AB1, NBEA, MCTS1, RNF166, NHLRC1, HSPA12A, CHST7, PCNX4, TOMM70, HNF1A, RASD1, ZSWIM7, PIGY, EAF2, LRIG2, PLA2G6, ABCC8, COX16, PCDH1, ZMIZ1, NME7, TOM1L2, PAN2, SRBD1, NSG1, ARCN1, SMURF2, DCXR, SACS, ABCC5, VAMP3, MED6, YIPF5, SH3RF1, NCBP2, TMEM204, CCNL1, GMPPA, GAB1, PCSK6, UNK, SPRY2

Column: DataSheet8.xlsx-Sheet1-Unnamed_6
Caption: Click here for additional data file
Genes (185): ANGPTL3, ACSL1, AARS1, HNF1A, LAMP1, CNPY3, MPP1, EIF2S3, SOD1, TIA1, THRAP3, RRP12, DDX17, PPIF, CALM2, HSD17B4, SNTB1, TATDN1, ACAA2, GGACT, APOC3, ORMDL1, ATIC, PDK4, SDCBP, TTR, AHSG, MLXIPL, NNT, CISD1, SLC25A6, LRPAP1, SLC51A, ALDOB, ETNPPL, COL4A2, MCFD2, AHCY, ALDH5A1, DCTN6, PPP1R3C, GFM1, MBL2, TPI1, HKDC1, RBM3, MFN1, PGAM1, CD47, HAGH, CALML4, IP6K2, ASPG, CANX, XDH, AADAC, TMEM106B, PIGR, RBKS, HNRNPH3, PSAP, MIEN1, LYG2, RARRES1, PLIN2, ATP5MK, PSMD1, MRPS7, PSMG2, UHMK1, HDLBP, GC, CAPSL, FASN, LCP1, B2M, LEAP2, AMACR, EIF4G2, ABHD4, TMEM59, TMEM123, ARL1, PON1, CDC37L1, MAN1A1, CYP4V2, SERINC3, ACACA, THRSP, ANGPTL4, RPL6, DHCR24, TSC22D1, IFIT5, COX6C, MGST1, DIO2, C8B, APBB1, CNPPD1, METTL23, ADH6, RPS3A, OASL, SAR1A, GPAM, SLC25A25, GYS2, TF, AMDHD1, ANKRD9, ASMTL, NRAP, DHRS3, GPX1, PSMA4, HSD17B12, POLR2B, ACSF2, VMA12, GNGT2, RILPL2, ACAT1, XPA, RPS24, IDH2, NDUFS1, SAAL1, SERP1, LIPA, ABAT, SLC25A29, LPIN2, PNPLA3, ARF4, OGT, SDR16C5, FKBP8, EMC7, FN1, PSMC1, STARD4, CIAPIN1, ERGIC1, PAFAH2, ABCD3, SLC26A5, PNRC2, SEC11C, CYP3A5, APP, ACTA2, C3, MCOLN2, PLS3, TKFC, ELOVL2, G0S2, DLST, IPO7, PCBD1, CIAO1, CTSZ, SORD, BCL2L15, ASAH1, FMO3, F13B, SESN1, SAMM50, CD2AP, AQP9, MRPS6, GM2A, ATP11C, ACSBG2, UBE2F, GPSM2, SAP18, NDUFB9, PSPH, MYH9, LYN, BAAT
